Paper: PMC6137820
Gene lists read by software from the paper's tables and supplementary files (Rummagene). Names were converted to human gene symbols, whatever the organism studied; row order is not kept.

Column: mmc2.xlsx-Sheet1-Unnamed_3
Caption: predicted in the fly genome, revealed 83 candidate genes that affected Bolwig’s nerve growth (**Table S1**)  Table S1. Candidate Genes Identified in the Bolwig’s Organ, Related to Figure 1
Genes (65): ADARB1, ANKRD17, APH1A, ASIC1, BMPR1B, BOLA1, CAMK1, CDS1, CERT1, COPZ1, DNAH9, DUSP19, FGFR1, FLNA, FLT1, FMNL1, FRK, GPR180, INPP5A, KIF3A, KIF5B, KLHL17, KLHL18, LANCL3, LMNA, LRP4, MAP3K7, MCOLN3, MSRA, NAE1, NIFK, NUP93, PARD3, PIEZO2, PIK3C2A, PPP2CA, PSMB1, PTPRB, RAB18, RAB39B, RALA, RAN, RBBP4, RIOK1, RIT2, RRM1, SCYL2, SEC24C, SEC61A2, SEC61G, SKP1, SLC25A34, SPDL1, STK3, STX17, TARDBP, TBC1D23, TLK2, USP22, VCL, WASHC1, XPO1, XPO5, XPO6, YOD1
